Source: Rummagene, which extracts columns of genes from supplementary tables. Genes are given as human symbols even where the study used another organism, and not in the table's order.

Genes (18): COL2A1, FBLN2, SLCO2A1, COL11A1, ALCAM, COL1A1, PCDH7, KLF4, PRSS23, DLL3, CSNK1E, DNER, COMMD3, C3, ROR2, DAB2, FZD7, BMP4
Column: mbc-34-ar45.pdf-5-Unnamed_1

Genes (9): ABHD8, NRXN1, ENPP2, COL11A1, ROR2, DNER, CCDC167, SIPA1L2, KLF4
Column: mbc-34-ar45-s001.pdf-10-Unnamed_1
Caption: Click here for additional data file

Genes (11): ADA, PSMA1, COL11A1, ALCAM, SFRP2, DLL3, OTX2, MAP2K1, SEMA3A, IFITM2, FN1
Column: mbc-34-ar45-s001.pdf-11-Unnamed_1
Caption: Click here for additional data file

Paper: PMC10162412
